Paper: PMC9815608
Source: Rummagene, which extracts columns of genes from supplementary tables. Genes are given as human symbols even where the study used another organism, and not in the table's order.

Column: Table1.DOCX-1-Gene
Caption: Click here for additional data file
Genes (13): ACVRL1, ATP6V1B2, SERPINH1, VDR, ATP6V1B1, ATP7B, CACNA1D, HSPG2, CLIP2, CRTAP, COL1A2, USP8, SLC34A1

Column: fmolb-09-1049620.nxml--Gene_name
Caption: Table S1. Among them, 16 patients showed genetic mutations related to KSD or NL (**Table 2**)  Mutation detected in all the pediatric samples with KSD or NLGRHPRSERPINH1AGXTFBN1HSPG2ACVRL1ATP6V1B1MOCS1CRTAPHOGA1USP8CACNA1DCOL1A2VIPAS39ATP7BATP6V1B2CLIP2VDRSLC34A1
Genes (19): CACNA1D, ACVRL1, ATP6V1B2, FBN1, VIPAS39, USP8, CLIP2, GRHPR, ATP6V1B1, VDR, SERPINH1, SLC34A1, COL1A2, HOGA1, MOCS1, AGXT, CRTAP, HSPG2, ATP7B
